Paper: PMC12175203
Source: Rummagene, which extracts columns of genes from supplementary tables. Genes are given as human symbols even where the study used another organism, and not in the table's order.

Column: v1.xml-Table_1-Gene
Genes (11): COL3A1, FBN1, MYH11, ACTA2, LOX, PRKG1, TGFBR2, TGFB2, SMAD3, MYLK, TGFBR1

Column: v1.xml-Table_2-Nearest_gene
Genes (9): STAT6, FBN1, ULK4, LLPH, SMC6, PRDM6, ANO1, LOXL1, FGGY

Column: v1.xml-Table_3-Nearest_gene
Genes (23): TBX20, THSD4, MASP1, HMCN1, ANGPT1, ASB2, TNRC6B, ELN, OSR1, EDN1, KCNE2, FLNB, AIG1, ZNF827, HAS2, ENPP2, CDH13, CBFA2T3, GATA2, PI15, NOC3L, USP15, WWP2
